Source: Rummagene, which extracts columns of genes from supplementary tables. Genes are given as human symbols even where the study used another organism, and not in the table's order.

Genes (49): DLL1, HHIP, ACBD3, PRKAR1A, ARIH1, FAT2, FEZF1, LRP8, ZFAND5, CLOCK, EPHA7, URI1, NEDD4L, CBLL1, TRAK1, ATP1A2, PLBD1, GABPB1, ITPRID2, CACNA1D, SYT1, FRMD4B, ZKSCAN1, ZNF513, PTPN4, YPEL4, NPAS2, IGSF10, ZSWIM6, PAFAH1B2, ZNF202, CEMIP2, AGO1, DOCK4, CSRNP3, DCUN1D3, CYB561D1, PTPRG, MAPK10, BICD2, RCBTB2, STRIP2, MYO6, HMGB3, C8orf48, CDKN1B, TIGD2, GDAP1, BCL11A
Column: oncotarget-09-28141-s002.xlsx-S9-Unnamed_159
Caption: only significant for the miRNA category, with a decrease after GPAT2 silencing (Figure 1; **Supplementary Table 1**)

Genes (50): GORAB, NEK6, TBL1XR1, SMAD7, NR3C2, EIF5A, TRDN, ANKRD10, TRPM7, RPRD2, WWTR1, GXYLT1, MSR1, CUX2, CHSY1, NAA15, SLC39A6, MORF4L1, PUM1, OSR1, ENSA, PTGR2, FOS, ABCC2, SMC2, RABEP1, KLHDC1, PPARGC1B, HNRNPK, MSI2, DCK, HNRNPA0, RAB30, LACTB2, VTA1, XXYLT1, TMEM42, KCTD18, METAP2, APPBP2, PTGER3, IGSF3, TNKS2, LRP1, FOXG1, NPNT, UBQLN3, LRCH1, SLC38A1, STAU2
Column: oncotarget-09-28141-s002.xlsx-S9-Unnamed_160
Caption: only significant for the miRNA category, with a decrease after GPAT2 silencing (Figure 1; **Supplementary Table 1**)

Genes (50): CNTN1, FLI1, MAPK6, VLDLR, B3GNT9, FMR1, PLCB1, ARFGEF1, TANC2, FLRT3, ANP32B, CERT1, TDO2, HMCN1, ATP13A3, DCUN1D1, BACH2, RBM27, WIPI2, ABCC5, PDE4D, RAB5C, USP6NL, PHF6, DAB2IP, IP6K1, SHOC2, HAT1, ARL8B, TMEM185A, JMJD1C, STXBP5L, TBP, CNKSR2, KCNJ6, MAP3K8, MYCBP2, HVCN1, THAP11, C1QBP, TAB2, RFX4, CD83, CCDC126, ADGRL2, PPP4R1, CAMTA1, DACH1, TMEM165, ANKS1A
Column: oncotarget-09-28141-s002.xlsx-S9-Unnamed_161
Caption: only significant for the miRNA category, with a decrease after GPAT2 silencing (Figure 1; **Supplementary Table 1**)

Genes (50): NEURL4, RFX3, PCSK9, CEBPB, TJP1, MS4A4E, PIAS2, MAPRE2, CBLN4, NRCAM, AMMECR1L, SBDS, WIZ, TTYH2, WWP1, USP18, SATB1, CCND2, ZBTB34, PLCD1, B4GALT6, YBX3, RNF139, NCOR1, ADAM9, RPS6KA1, TAF5, CASK, CCPG1, AMMECR1, SPO11, ZCCHC8, DDHD1, ZNF148, MGST3, ASTE1, DCTN4, TMOD2, LRP8, MAP3K12, MAPRE3, TMEM70, VEZF1, DDX6, CBFA2T3, DBT, MYNN, TET1, DIABLO, FCHO2
Column: oncotarget-09-28141-s002.xlsx-S9-Unnamed_162
Caption: only significant for the miRNA category, with a decrease after GPAT2 silencing (Figure 1; **Supplementary Table 1**)

Genes (50): GLCCI1, ACTN1, RBMS3, VCAN, BEAN1, BACH2, DENND10, PBX3, IFFO2, NEDD1, LMNA, ELL2, CHMP2B, RPS6KA5, TENT5A, ZBTB20, GDE1, PITPNC1, MEF2A, ADAM10, FNDC5, NRXN1, FOXP2, CAMTA1, GTF2A1, IKZF5, SLC39A14, LIN54, KLHL24, ACSL4, CDC42EP3, DSE, REEP1, FHL1, CAMK4, AGO3, KCTD1, RAI14, TENT4B, NPEPPS, TRIO, STEAP2, SLC17A6, AKAP10, FMR1, GFRA2, PSD3, RUNX1T1, HRH4, SPOP
Column: oncotarget-09-28141-s002.xlsx-S9-Unnamed_163
Caption: only significant for the miRNA category, with a decrease after GPAT2 silencing (Figure 1; **Supplementary Table 1**)

Genes (49): GDI1, CSNK2B, ARL8B, OTUD7B, MID1IP1, FAM120C, CSRNP2, CLRN1, DPT, ZFYVE9, UFM1, DBNDD2, N4BP3, ERG28, BORCS6, ZNF384, UBTD2, CAP1, CR1, TARDBP, AGO1, FAM228A, ABHD13, ABTB3, CCDC47, SEZ6, CYB561D1, CREBZF, RIMKLB, RXRA, NKD1, MED13L, SEMA3A, HOXD13, GALNT2, HNRNPUL2, SLC16A3, XKR7, CTAGE1, UBQLN4, PTBP2, RELT, MLXIP, TSC22D2, PPP1R8, ATF6B, PDXK, KCNIP1, RNF41
Column: oncotarget-09-28141-s002.xlsx-S9-Unnamed_164
Caption: only significant for the miRNA category, with a decrease after GPAT2 silencing (Figure 1; **Supplementary Table 1**)

Genes (50): PTPRJ, FAM8A1, SUMO3, MAPRE1, DACT1, DR1, PNN, IMMP2L, C14orf93, ADAM22, PCMTD1, CNTN3, PURA, BZW1, FILIP1L, EMC8, ANKRD17, C3orf70, GPR173, LDLRAD3, TNFSF13B, YWHAE, GABPA, PGM2L1, ANK2, INKA2, GRM3, RBFOX1, RPS6KA3, SF3B1, NAP1L5, PKN2, MEF2C, PAN3, EPB41L3, ARMC10, AK3, CPEB1, ZDHHC21, ATXN7, SPRY2, PRKAR2B, CASD1, ADD3, EPS8, CDKN1B, BICD2, ZNF644, PHF6, SNX18
Column: oncotarget-09-28141-s002.xlsx-S9-Unnamed_165
Caption: only significant for the miRNA category, with a decrease after GPAT2 silencing (Figure 1; **Supplementary Table 1**)

Genes (50): FRMD5, PRRT3, DOCK1, TMEM170B, USP45, MAP3K3, FRS2, PTGER3, PRKCE, MTOR, SLC16A9, SPAST, YIPF4, KLHL7, TMEM198, ZHX1, UBE2G1, CYRIB, SPEN, HOOK3, NEXMIF, PHF20L1, PDE8B, ADGRB3, RAPGEF4, REV1, SLC1A1, SLC22A5, E2F5, CHST10, CHST1, SOX6, BRPF3, RAB8B, ARHGAP6, MED1, APPL1, SLF2, SPIN1, ST6GALNAC3, SH3KBP1, PLPPR4, LRCH2, ANKIB1, ITPR1, ADCY6, TAC1, FOXQ1, ZFAND5, SH3BP5
Column: oncotarget-09-28141-s002.xlsx-S9-Unnamed_166
Caption: only significant for the miRNA category, with a decrease after GPAT2 silencing (Figure 1; **Supplementary Table 1**)

Genes (50): ZBTB47, STARD3, TOM1L2, CADM2, ARF3, SLC24A2, RANBP10, TINF2, ARHGAP1, GARRE1, ZNF608, RAB9B, ETF1, TBC1D9B, ABCD3, TTYH2, SLC12A5, EI24, PDZRN3, MOB3B, MAPKBP1, WWC3, ADAMTSL4, CORO1C, C2orf68, ZNF609, TMEM201, VANGL1, SNPH, PDXK, SV2B, STMN2, KIAA0930, BAIAP2, SCN4A, CCDC136, ATP1B2, SMARCD1, EPM2AIP1, DCAF10, HLF, STEAP2, ASXL1, TENT4A, YWHAQ, CAMSAP2, PCCB, FAM120C, RETREG2, AMFR
Column: oncotarget-09-28141-s002.xlsx-S9-Unnamed_167
Caption: only significant for the miRNA category, with a decrease after GPAT2 silencing (Figure 1; **Supplementary Table 1**)

Genes (50): BNIP3L, CSDE1, NR3C1, P4HA1, ARHGAP32, MCCC2, WDSUB1, ANKRD49, HECW2, ROR1, ZDHHC17, PDS5B, RO60, FBXW11, PPP4R3B, MEX3B, ZHX1, ELAVL1, MATR3, ATRX, MTMR3, YWHAG, CCN1, DDX3X, SLC60A2, GK5, E2F5, SEMA3C, CKS2, BOD1L1, CEP135, EYA4, TM9SF3, TBC1D9, KIF5B, SEL1L, THRB, MYH10, PCMTD1, ZNF280D, RAP2C, XPNPEP1, SP4, MOB1B, ATAD1, PLXNA4, HMCN1, ERLIN1, ANKRD44, PLCXD3
Column: oncotarget-09-28141-s002.xlsx-S9-Unnamed_168
Caption: only significant for the miRNA category, with a decrease after GPAT2 silencing (Figure 1; **Supplementary Table 1**)

Genes (50): PCDHGA5, USP9X, SLC4A10, PCDHGC5, RFX7, PCDHGA2, BHLHE22, TCF12, ATRX, CHP1, DAAM1, PCDHGB3, FOXO1, ZNF561, PCDHGB7, VPS13B, RBMS3, PCDHGA7, URI1, DENND5B, PCDHGA9, PCDHGA10, TK2, CCL11, PCDHGC3, PCDHGA1, STK40, P2RX2, PCDHGA11, ZFC3H1, ELMO1, ACLY, PCDHGA8, ZFPM2, HEATR5A, EYA2, RAP2C, RHOBTB3, SLC25A21, MSL2, LCOR, GLUD1, PCDHGA12, AGAP1, RAB5IF, PCDHGA3, CREBZF, ZNF706, ANKIB1, TDRP
Column: oncotarget-09-28141-s002.xlsx-S9-Unnamed_169
Caption: only significant for the miRNA category, with a decrease after GPAT2 silencing (Figure 1; **Supplementary Table 1**)

Genes (50): TTC7A, ESRRA, ZSWIM5, VPS4B, RAB3D, TRIAP1, ANAPC16, KCNS3, PPIL2, ABHD6, NHSL3, ARID3B, WARS1, SLC39A9, HIF1AN, RBM20, ENPEP, ZSWIM6, SGPL1, NECAB3, IER3IP1, SLC35A4, ZNF543, TMEM161B, GCNT1, IRF4, PDE7A, RAPGEF5, NPL, FRMD5, NATD1, ANKRD33B, PPP4R3A, TRMT5, OSBPL9, LACTB, BMF, PHKA1, PAFAH1B1, VPS37C, ZSCAN29, OLFML2A, CGN, KCNK10, CCNJ, ETS1, DRAM2, STARD13, KLF13, SEMA4D
Column: oncotarget-09-28141-s002.xlsx-S9-Unnamed_170
Caption: only significant for the miRNA category, with a decrease after GPAT2 silencing (Figure 1; **Supplementary Table 1**)

Genes (49): MIER3, ATG2A, TRPS1, ACSL6, UBTF, PRKRA, GNPDA1, RAB22A, ATP2B4, SERAC1, GLYATL2, SUV39H2, CLINT1, C2orf68, OTUD7B, KANK1, PYROXD1, ETNK1, RIT1, CERS2, CNR1, CRYZ, ZHX1, AFAP1L1, GDA, DCAF7, PTPN9, SAMD9, SLC11A2, ETS1, RUFY3, ZFP36L1, CRH, NEK9, STC1, GLCCI1, DSG1, OPTN, DSTN, SRSF6, SCD5, SPAST, EIF4G1, MED13, FOXP2, RBM39, CSRNP2, ZEB2, ZKSCAN8
Column: oncotarget-09-28141-s002.xlsx-S9-Unnamed_171
Caption: only significant for the miRNA category, with a decrease after GPAT2 silencing (Figure 1; **Supplementary Table 1**)

Genes (50): SEC24A, DNAJC27, CHD1, TMEM47, PACSIN1, MSH3, XKR4, SP1, SOCS5, KPNA4, NAB1, ELSPBP1, SYT10, BLOC1S5, ADAM18, SLC25A12, SAV1, CCT6A, PPP1R14C, FEM1C, ENKUR, TMEM33, AHNAK, VAMP3, RBX1, STOM, NBEA, AKIRIN2, SLC35A3, TXNL1, SLC38A1, PSD3, PPTC7, STK26, CYTL1, LRRC57, ZSWIM5, FMR1, HRH1, ACTBL2, ATRX, ARFGEF3, DOCK3, ATRN, WSB1, TOB1, BCAS2, CBFB, SAMD4B, PRRX1
Column: oncotarget-09-28141-s002.xlsx-S9-Unnamed_172
Caption: only significant for the miRNA category, with a decrease after GPAT2 silencing (Figure 1; **Supplementary Table 1**)

Genes (50): CXCL9, GLYCTK, MRPL49, MYRF, TNFSF13B, DACT3, ZBTB34, WFDC2, ANKS1A, IGF2BP1, EHD1, KRT2, UBQLN4, INKA2, PDE6D, BCAM, LMLN, ANAPC15, SLC2A1, BACH2, TMEM178A, TNPO1, NRP2, PLAGL2, ZDHHC8, CYP2S1, TPP1, MSI2, LUZP2, ELK1, PA2G4, COL1A1, BLOC1S3, PRPF3, FCGR3B, CEP128, ANK1, S100A9, TMEM64, PRKCA, EPHB6, SOWAHA, PPME1, HOXC13, ARHGAP26, ITIH5, TLN1, SF3A3, TRPS1, SIX4
Column: oncotarget-09-28141-s002.xlsx-S9-Unnamed_173
Caption: only significant for the miRNA category, with a decrease after GPAT2 silencing (Figure 1; **Supplementary Table 1**)

Genes (48): RIC1, KCNB1, GALNT13, KCNQ1, PLEKHH1, CDC40, ACKR2, TAF8, VXN, HIPK3, FMR1, SPRING1, GCNA, CLMN, BTRC, ZNF398, SRSF1, TNPO3, GCNT1, FGF13, TCF7, DTD2, WDHD1, EPHB1, PECAM1, HNRNPUL2, PFKFB2, MFSD6, EGLN3, ZNF26, C2orf68, EMX2, CCDC97, WWC3, KATNBL1, ZBTB39, SLFN14, PDE11A, ACACB, DDI2, RPL32, HPS5, DNAJA3, CAPRIN1, TRABD2B, CLEC5A, KLHL14, PTPN7
Column: oncotarget-09-28141-s002.xlsx-S9-Unnamed_174
Caption: only significant for the miRNA category, with a decrease after GPAT2 silencing (Figure 1; **Supplementary Table 1**)

Genes (48): FAM177A1, WDFY2, TENM2, DNMT3B, ZFP36L2, ANO6, H2AZ1, SBSPON, ATE1, IRF9, MAPK8, ZNF770, MXI1, ZNF609, NEU3, FBXW7, GASK1B, GXYLT1, NSUN4, KLHL8, ING1, RBM41, LUZP1, SLC4A4, ARFGEF2, RPRD2, ATP11A, GNPNAT1, USP24, SLC25A16, PTGFR, ZNF275, EAF1, OXSR1, TXLNB, SLC5A3, GPR156, NDUFAF5, PLEKHM3, RAB4A, ABI1, RASSF3, ALCAM, PGM2, NCAN, TOGARAM2, YIPF4, RANBP9
Column: oncotarget-09-28141-s002.xlsx-S9-Unnamed_175
Caption: only significant for the miRNA category, with a decrease after GPAT2 silencing (Figure 1; **Supplementary Table 1**)

Genes (50): CDH19, BTF3L4, ACTG1, TNFRSF9, DMP1, PTP4A1, CREBRF, AMMECR1L, TEAD1, WWP1, ARHGEF26, PI15, DCAF5, PCDHB10, ARFGEF1, PCM1, TIFAB, SGPP1, GIPC2, CTBS, AHNAK2, VCF1, MARCKS, OSBPL6, PPP1R13B, PICALM, CFAP300, CCDC71L, EPC1, POGLUT3, RPP30, SYNCRIP, COX20, RFX7, RBM3, ISG20L2, ADGRG2, GLIPR1L2, STAG1, FUNDC1, SIM1, AQP4, TET3, KCNAB1, IQGAP3, MYO18A, SLC4A1, EPB41L4B, UBE2D1, GNG2
Column: oncotarget-09-28141-s002.xlsx-S9-Unnamed_176
Caption: only significant for the miRNA category, with a decrease after GPAT2 silencing (Figure 1; **Supplementary Table 1**)

Genes (49): RUNX1T1, KBTBD8, TNFSF13B, FAM124A, MAN2A1, PKHD1, RAP2A, BBS10, RIC8B, CSRNP3, RNF114, SMAD2, HECW2, RUFY2, MAP3K12, PPM1L, TOE1, SMIM8, TBX18, ZNF682, AKAP6, CYBB, ADAM12, ING3, RAD17, NAALADL2, TMEM154, RSAD2, TPPP, ATP2B1, ZFYVE1, GNRHR, CD44, SIAH1, ARL5B, ANKRD6, ROCK2, CAMK2D, PTPRO, ANO8, SHROOM2, ZBTB24, GRIK4, PRKD1, PHYH, MMP13, SCN1A, ITGA6, RAP1B
Column: oncotarget-09-28141-s002.xlsx-S9-Unnamed_177
Caption: only significant for the miRNA category, with a decrease after GPAT2 silencing (Figure 1; **Supplementary Table 1**)

Genes (50): CREBRF, PHYHIPL, ADAMTS6, SNRK, MAT1A, PTGFRN, PIK3C3, BRWD3, SELP, MPRIP, STX17, YIPF4, SHISAL1, NFYC, EPHA5, TOR1AIP2, MYPN, POGZ, PECR, CPE, UBASH3B, ZC2HC1C, DCUN1D1, DIP2C, TTLL4, CSMD3, ZDHHC17, TBL1XR1, TSKU, PAN3, ETF1, TMEM87A, ZNFX1, FAM177A1, CSNK2A1, LRRN1, GID4, MTMR10, MRPL10, ARID2, LANCL3, SLC9A6, FARP2, SLC39A5, RPS6KA2, SUN2, SLC4A4, CSGALNACT1, NATD1, CHD2
Column: oncotarget-09-28141-s002.xlsx-S9-Unnamed_178
Caption: only significant for the miRNA category, with a decrease after GPAT2 silencing (Figure 1; **Supplementary Table 1**)

Genes (50): NAA15, NPAS3, NIPAL2, TNPO1, PITPNA, SHC4, PCBP2, CSNK1G1, TPM1, NAMPT, FXR1, CLK1, ME1, RPS6KA5, RGS6, UPP2, CASD1, FAM170A, LRCH1, MAGEA2B, UBR7, MAP1B, AEBP2, ZFAND5, HIF1A, ATP2A2, VCF1, GAN, NIPBL, AQP4, CLASP2, SMARCAD1, PSMD14, SIX1, TOPORS, YTHDF3, MAP3K19, RFX3, MAGEA1, COL25A1, NAPG, NME7, PHACTR4, PKN2, CRK, RC3H1, AGO2, FAM120AOS, MAGEA2, PPFIA2
Column: oncotarget-09-28141-s002.xlsx-S9-Unnamed_179
Caption: only significant for the miRNA category, with a decrease after GPAT2 silencing (Figure 1; **Supplementary Table 1**)

Genes (49): COPS5, SMAD5, ACTR10, FAM81A, TNFSF4, SCN2A, GAREM1, RBFOX1, ARHGAP21, ALDH1A2, LONRF1, MIMS1, FERMT2, ZNF654, SKIL, WAPL, CLASP2, PPP1R2, CMC2, CSDE1, YWHAQ, ENOX1, RREB1, ARIH1, RHOA, BLTP3B, DNAJC27, SYNCRIP, PROK1, ZBTB43, NOL4L, TMEM135, LRP2, NEK7, UBXN2A, SMARCAD1, N4BP2L1, CCDC40, PEAK1, CERT1, NSD2, CACNB4, NRBF2, ASCL1, DIXDC1, CTNND2, SYT14, DCUN1D4, AZIN1
Column: oncotarget-09-28141-s002.xlsx-S9-Unnamed_180
Caption: only significant for the miRNA category, with a decrease after GPAT2 silencing (Figure 1; **Supplementary Table 1**)

Genes (50): SEL1L, NPTN, CPEB4, EGR1, BAZ1B, EFCAB11, EIF4A2, WEE1, RESF1, CYRIA, MLLT10, PGRMC2, SIRT1, PPP2CA, PSAP, MFAP1, C11orf87, QRICH1, PDZRN4, MIS18BP1, AMD1, HMG20A, FAM135A, PRDM16, RAB6B, EIF3A, TMEM47, GPM6B, EEA1, GRID1, SLC7A11, HNRNPU, PRKCE, EFHD1, CNKSR2, MDH1, PNN, STEAP2, RRN3, BCL2L11, VASH2, HACD3, SGIP1, SNRPF, EGLN1, DPH1, TSPAN12, GNB4, TCEAL9, CAMTA2
Column: oncotarget-09-28141-s002.xlsx-S9-Unnamed_181
Caption: only significant for the miRNA category, with a decrease after GPAT2 silencing (Figure 1; **Supplementary Table 1**)

Genes (50): EDARADD, SRGAP1, CELF6, OLFM1, SETBP1, SLC10A7, MTMR12, LRRC19, FAM234B, CNIH4, PPP1R16B, PTPRT, OXCT1, HNRNPU, TMEM62, SPIRE1, PABPC5, PROSER2, ZEB1, ENO1, ZFYVE1, ZNF609, FIZ1, UBE2C, VPS13C, PGM2, COPS2, PTBP3, MEGF10, TTC39A, SH3BP5, USF3, CGGBP1, ZBTB18, KLHL14, KCNAB3, SPTLC1, KLF6, CLMP, FGL2, ZEB2, DLGAP5, GABARAPL2, FOXM1, COPA, FBXO28, LMLN, PFKFB2, HNRNPUL2, CENPF
Column: oncotarget-09-28141-s002.xlsx-S9-Unnamed_182
Caption: only significant for the miRNA category, with a decrease after GPAT2 silencing (Figure 1; **Supplementary Table 1**)

Genes (49): ARL8B, PDXK, HOXD13, ERG28, N4BP3, CNKSR2, TARDBP, ABHD13, PPP1R8, CLRN1, PTBP2, AFF4, MID1IP1, TSC22D2, UBTD2, CREBZF, CTAGE1, CCDC47, FAM120C, ZFYVE9, BORCS6, ABTB3, CYB561D1, RELT, NKD1, ATF6B, AGO1, GDI1, DPT, UFM1, SEMA3A, UBQLN4, SLC16A3, XKR7, RIMKLB, MED13L, DBNDD2, KCNIP1, CSRNP2, HNRNPUL2, ZNF384, RNF41, SEZ6, MLXIP, CSNK2B, RXRA, CAP1, GALNT2, ABL2
Column: oncotarget-09-28141-s002.xlsx-S9-Unnamed_183
Caption: only significant for the miRNA category, with a decrease after GPAT2 silencing (Figure 1; **Supplementary Table 1**)

Genes (50): PCNX1, HOXA1, EPM2AIP1, ETNK1, PGRMC1, CYBRD1, LIG4, NEK1, EPDR1, CSRNP2, PAWR, JCAD, BTAF1, LMO3, KAT6A, LRRTM3, CLDN1, DAZ2, SETD5, NRXN1, SHROOM2, PRKAA2, CISD2, PHC3, CHFR, HNRNPU, AQP4, ZC2HC1A, WEE2, GRIN2A, CCDC82, DENND6A, GOLPH3, EEA1, ITGB8, TASOR, TM9SF3, RSBN1, SERPINB9, PCMTD1, STAG2, TFAP2A, SRSF1, KLHL13, BHLHE40, RBFOX1, SCN9A, ARID2, ULK2, KLHL24
Column: oncotarget-09-28141-s002.xlsx-S9-Unnamed_184
Caption: only significant for the miRNA category, with a decrease after GPAT2 silencing (Figure 1; **Supplementary Table 1**)

Genes (49): PYCR3, ARNT2, MIGA2, SYT15, ZNF609, GFRA4, FOXK1, UHRF2, ANKRD40, SPI1, CCL22, IRGQ, F2RL2, KIAA1549, CORO2B, GNAT1, MYO1D, TOMM40L, ARID2, GDI1, TMED10, VPS26B, ZNF740, VAMP2, DCTN5, SLC35F6, DAGLA, IKZF3, SAMD4A, PSD2, TMEM63C, PTPA, ITPRIPL2, PACS1, RALB, MIP, GAB2, TMTC1, RPH3AL, GLG1, VPS25, GFOD2, VAMP1, PRND, NDST1, IQGAP1, FIBCD1, PAPOLG, DNAJC8
Column: oncotarget-09-28141-s002.xlsx-S9-Unnamed_185
Caption: only significant for the miRNA category, with a decrease after GPAT2 silencing (Figure 1; **Supplementary Table 1**)

Genes (50): UCN2, CAPN6, EML5, ZFHX4, SRC, ZNF644, LGR4, RRAS, SCN2B, SMIM15, AHCYL2, DAAM1, VAMP2, GMFB, CELF3, DLL1, UBP1, TBL1XR1, CAMTA1, PPARGC1B, CUEDC1, ASIC2, FKBP1B, NAV3, GABRA3, TMEM255A, TPPP, POGZ, MGAT4A, TNRC18, E2F5, FAM167A, NECTIN1, VAT1, GREM2, PKP4, KY, SAR1A, PITPNC1, FLOT2, MET, MYCN, MDM4, SYT1, LEF1, OLFML1, CTNND2, MLLT3, PPP1R11, FAM76A
Column: oncotarget-09-28141-s002.xlsx-S9-Unnamed_186
Caption: only significant for the miRNA category, with a decrease after GPAT2 silencing (Figure 1; **Supplementary Table 1**)

Genes (50): PTN, ZXDC, LUC7L3, NEU1, BMPER, C1QL1, PSD3, SCAF11, DAAM1, EIF4G3, SMIM7, CLOCK, ZKSCAN1, ASTE1, HOMER1, CAPRIN1, ZNF462, CSNK1G1, RGS10, ATRN, BTBD7, SASH3, PDE3B, JAG1, KMT2A, SOX6, C6orf120, TRAK1, NGF, LHX8, HIPK3, LCP2, CNTN1, NOTCH2, CAMK1D, KCNE1, ATG7, GPR158, OTUD7B, GFPT1, LOXL4, GALNT7, ZFP36L1, SRF, GRM3, RAPGEF2, PPTC7, MAPKAPK5, ZFHX4, AGO2
Column: oncotarget-09-28141-s002.xlsx-S9-Unnamed_188
Caption: only significant for the miRNA category, with a decrease after GPAT2 silencing (Figure 1; **Supplementary Table 1**)

Genes (50): PCGF3, PDP2, DNA2, ADRB2, FZD3, C8orf58, MAP4K3, LIN28B, SMIM3, ZFYVE26, SLF2, B3GNT7, PRTG, IGF2BP3, SLC25A27, TRIM71, LRIG3, IGDCC3, TMPRSS2, NPHP3, ADAMTS8, PARD6B, UTRN, NAP1L1, SCN4B, GNG5, HIC2, PRPF38B, ACER2, CCNJ, LIMD2, EIF4G2, UHRF2, ACVR1C, TTLL4, CEMIP2, GATM, ZBTB5, COL3A1, SMARCAD1, BZW1, GNPTAB, FOXP2, MAPK6, NME6, DMD, CLP1, COIL, ZNF322, BEGAIN
Column: oncotarget-09-28141-s002.xlsx-S9-Unnamed_190
Caption: only significant for the miRNA category, with a decrease after GPAT2 silencing (Figure 1; **Supplementary Table 1**)

Genes (50): GNG5, PRTG, COIL, FOXP2, ACVR1C, FZD3, COL3A1, PRPF38B, ADRB2, SLF2, GNPTAB, B3GNT7, HAND1, UHRF2, C8orf58, PARD6B, TTLL4, ZNF322, EIF4G2, NPHP3, LIMD2, PCGF3, SMARCAD1, NAP1L1, DNA2, LIN28B, BEGAIN, IGF2BP3, SMIM3, GATM, IGDCC3, HIC2, MAP4K3, MAPK6, CLP1, BZW1, ZBTB5, SCN4B, TRIM71, CCNJ, DMD, UTRN, TMPRSS2, CEMIP2, ACER2, NME6, ADAMTS8, ZFYVE26, LRIG3, SLC25A27
Column: oncotarget-09-28141-s002.xlsx-S9-Unnamed_191
Caption: only significant for the miRNA category, with a decrease after GPAT2 silencing (Figure 1; **Supplementary Table 1**)

Genes (50): SPATA2, CBFA2T2, ARID3B, PTPRF, FXYD6, ALDH1L2, STK40, FAM43B, DRC7, RGS6, PPME1, TAL1, LDB1, AQP3, PDE4D, ADCY1, MUC15, HAGH, PHF11, TXLNG, USP9X, MMAB, SEZ6L, BCL2L11, NFRKB, ZNF609, CPSF6, RHOA, PHF19, ECE2, TPCN1, DGKQ, EPB41L3, ARK2C, SPRY4, NCOR1, KATNB1, DDR1, ACACA, LNX2, PTPRE, RGSL1, FBXO11, USP21, PCBP3, PLK2, JPH3, SOCS7, EDA2R, PRPF38A
Column: oncotarget-09-28141-s002.xlsx-S9-Unnamed_192
Caption: only significant for the miRNA category, with a decrease after GPAT2 silencing (Figure 1; **Supplementary Table 1**)

Genes (50): TENT5C, SLC8A1, PHLDB2, ARID1A, ENPEP, SOCS5, RBMS3, C4orf46, CMTR2, TLNRD1, KIF13A, CALB2, FBN1, FYTTD1, SLC50A1, NID2, SPART, MDGA2, YBX3, SMURF2, SNX25, ANO1, MAP3K3, EMB, LYVE1, ATP8B2, PXDN, SMARCD2, CCDC43, ONECUT2, CNOT6L, MIER3, CTNNA1, FSTL1, PDK4, DSE, KLF5, LDLRAP1, VAV3, ARK2N, LAMP1, AP4E1, DYRK1B, PRDM6, MDGA1, B3GALNT2, UBE3C, ZNF185, PCSK2, ARFGEF2
Column: oncotarget-09-28141-s002.xlsx-S9-Unnamed_193
Caption: only significant for the miRNA category, with a decrease after GPAT2 silencing (Figure 1; **Supplementary Table 1**)

Genes (50): CRISPLD1, USP45, EIF4G2, ZBTB10, FAM91A1, CNST, CCSER1, CCNJ, LGR5, HIF1A, PRDM12, PEX5, PARD6B, GABPB1, SGIP1, WDR35, CCDC71L, ANKRD44, CPNE8, ETNK1, RICTOR, PRKAA1, PTPRJ, BCL11B, CNTN4, PAXBP1, EPC2, MAEA, CLIC5, MAP7D1, PTAR1, HNRNPA3, GCLC, TMPRSS2, NADK2, MAPK8, CYFIP1, PPP4R3B, GCC2, AZIN1, AQP4, JAM3, ZBTB41, EIF4E, TSHZ3, SLC2A13, STEAP2, FRYL, RFC1, B3GALNT2
Column: oncotarget-09-28141-s002.xlsx-S9-Unnamed_194
Caption: only significant for the miRNA category, with a decrease after GPAT2 silencing (Figure 1; **Supplementary Table 1**)

Genes (49): NKAIN1, DESI2, PTPN11, FOXC1, ZNF385A, RMND5A, UNC5A, CLNS1A, SYS1, ADGRA2, PPARD, ADCYAP1R1, LSM14A, AGO1, TMTC4, TRPS1, PDIK1L, ATP11C, RARA, G6PD, JAZF1, LZTS3, SLC2A10, KMT5B, THRB, TSR1, CLVS1, DNAJB6, CLN5, FEM1C, PLXNB2, PPARGC1A, ERI1, ARHGEF3, SH2B3, EZH2, MIEF2, L3MBTL3, EID1, ANK1, USP10, SNCAIP, UPF2, ITGAL, GNG2, SLC35F1, FERMT2, KLF11, JMJD1C
Column: oncotarget-09-28141-s002.xlsx-S9-Unnamed_195
Caption: only significant for the miRNA category, with a decrease after GPAT2 silencing (Figure 1; **Supplementary Table 1**)

Genes (50): MYRIP, SLC13A3, SHOC2, PPM1A, CYB561A3, UBE4B, MTMR3, AKT3, RECK, TLK1, LUZP1, MYT1L, CDCA4, UNC80, PTPN4, KIF5C, PTPN3, AHCYL2, IPO7, SYNJ1, SLC9A6, FASN, EZH1, BTRC, CNOT6L, WEE1, SLIT2, ARMH4, N4BP1, DDX3X, TMEM268, ZMAT3, USP25, PHF19, RIC1, PAFAH1B1, RNF10, RASGEF1B, MOB3B, CCNE1, RBBP6, PAPPA, NUP50, INSR, ANO3, EDA, RETREG2, ZFHX4, ZBTB44, STRADB
Column: oncotarget-09-28141-s002.xlsx-S9-Unnamed_196
Caption: only significant for the miRNA category, with a decrease after GPAT2 silencing (Figure 1; **Supplementary Table 1**)

Genes (50): PRPF38B, TMPRSS2, TTLL4, ACVR1C, ZNF322, ZBTB5, IGDCC3, GATM, HIC2, SLF2, UHRF2, SLC25A27, CCNJ, FRAS1, SMIM3, ZFYVE26, DNA2, UTRN, GNG5, IGF2BP3, CEMIP2, COL3A1, NME6, SMARCAD1, LRIG3, FZD3, ADRB2, TRIM71, ADAMTS8, ACER2, SLC10A7, SCN4B, BZW1, LIMD2, EIF4G2, COIL, C8orf58, NAP1L1, NPHP3, LIN28B, FOXP2, PARD6B, PRTG, DMD, PCGF3, MAPK6, MAP4K3, CLP1, GNPTAB, B3GNT7
Column: oncotarget-09-28141-s002.xlsx-S9-Unnamed_197
Caption: only significant for the miRNA category, with a decrease after GPAT2 silencing (Figure 1; **Supplementary Table 1**)

Genes (50): PCGF3, ACER2, IGDCC3, BZW1, HAND1, COIL, LIN28B, NME6, ZNF322, FZD3, UTRN, EIF4G2, ZFYVE26, UHRF2, CLP1, SMIM3, SMARCAD1, NAP1L1, GATM, DNA2, FRAS1, TRIM71, GNPTAB, CCNJ, C8orf58, LIMD2, LRIG3, FOXP2, ZBTB5, MAPK6, B3GNT7, PRPF38B, NPHP3, ADRB2, TTLL4, COL3A1, ACVR1C, HIC2, SLC25A27, GNG5, ADAMTS8, DMD, SCN4B, PARD6B, MAP4K3, CEMIP2, IGF2BP3, PRTG, SLF2, TMPRSS2
Column: oncotarget-09-28141-s002.xlsx-S9-Unnamed_198
Caption: only significant for the miRNA category, with a decrease after GPAT2 silencing (Figure 1; **Supplementary Table 1**)

Genes (50): E2F8, LGALSL, SLC24A3, ATP6V1B2, CHIC1, CACUL1, CCNL1, ELMOD2, LONRF1, ARAP2, ATG14, TSHZ3, KCNA4, WDR44, SOX6, PPTC7, LRP2, PHTF2, SLC35F1, SEMA4C, TGIF1, PRICKLE2, RPS6KA5, MAPK6, NDFIP2, LRIG3, SKIL, CYLD, PRR5L, ZMYND11, KPNA6, KBTBD8, IGFBP3, AFF1, SECISBP2L, BRWD3, ACBD5, MPPED2, CLOCK, SPTSSB, CDS1, ELL2, LSM12, ANKRD13C, TSC1, F3, S1PR1, RAB8B, SYT1, RNF11
Column: oncotarget-09-28141-s002.xlsx-S9-Unnamed_199
Caption: only significant for the miRNA category, with a decrease after GPAT2 silencing (Figure 1; **Supplementary Table 1**)

Genes (23): VGF, ANKRD13B, HSPH1, LARP4B, UBE2F, SMG1, KIAA0930, PDE2A, NID1, FAM193A, TRPS1, OPRK1, ADPRHL1, ASCL1, TLDC2, LATS2, STPG2, SIDT1, SMIM17, MAGI2, P2RX6, PAOX, ATP13A4
Column: oncotarget-09-28141-s002.xlsx-S9-Unnamed_200
Caption: only significant for the miRNA category, with a decrease after GPAT2 silencing (Figure 1; **Supplementary Table 1**)

Genes (21): KIF14, POC1B-GALNT4, CCDC122, N4BP2L2, BEX1, APCDD1L, FCRLB, CHAF1B, CDK15, ALG10B, CNTNAP1, GALNT4, YAF2, LPAR4, SLC14A1, TLE1, NFIA, GRK2, S100Z, EPG5, GPR171
Column: oncotarget-09-28141-s002.xlsx-S9-Unnamed_201
Caption: only significant for the miRNA category, with a decrease after GPAT2 silencing (Figure 1; **Supplementary Table 1**)

Genes (19): BDNF, ACTB, COPG2, NUP50, SIX1, DLX5, RNASE7, HOXD10, NUP58, ADHFE1, FOXG1, DICER1, EYA4, ZC3H12B, STAG2, NALCN, AHCTF1, CUL3, STOX1
Column: oncotarget-09-28141-s002.xlsx-S9-Unnamed_202
Caption: only significant for the miRNA category, with a decrease after GPAT2 silencing (Figure 1; **Supplementary Table 1**)

Genes (16): MRPS35, SYNPO2, CD69, PABIR2, GATAD2A, TNRC6C, RGS3, PCSK6, MAP3K5, RHOBTB1, ATP13A4, AGK, SLC20A2, NHEJ1, OAS3, SLCO1B3
Column: oncotarget-09-28141-s002.xlsx-S9-Unnamed_203
Caption: only significant for the miRNA category, with a decrease after GPAT2 silencing (Figure 1; **Supplementary Table 1**)

Genes (46): DNAAF11, NKX2-1, CCND1, MTCH2, KLHL26, BBC3, SMARCA1, CCN4, APOBEC3F, CCND2, EMC6, TNPO1, RALGAPB, RPA4, IRF2BP2, CYB561, WWP2, WEE2, ZNRF2, SLC2A4, ZNF423, RICTOR, GREM2, PABIR1, TERF2IP, VEZF1, SPTAN1, ZNF282, KIF1C, SMIM43, RAB6B, MPRIP, CREBL2, PTPN12, POLR3A, BCL11B, JARID2, RAB11FIP3, ZNF217, CDON, DHCR24, HS6ST2, PTK7, USP2, ASAP1, AP3D1
Column: oncotarget-09-28141-s002.xlsx-S9-Unnamed_204
Caption: only significant for the miRNA category, with a decrease after GPAT2 silencing (Figure 1; **Supplementary Table 1**)

Genes (9): SAFB2, DUSP10, TTN, TCF21, PLXNA2, TIMMDC1, LHX1, SMG1, PCDHGB7
Column: oncotarget-09-28141-s002.xlsx-S9-Unnamed_205
Caption: only significant for the miRNA category, with a decrease after GPAT2 silencing (Figure 1; **Supplementary Table 1**)

Genes (11): RNF168, ADGRL1, CRB2, TMPRSS4, MRS2, IGSF9B, ZFP36, GALNTL6, PNKD, CASP2, PLEKHA5
Column: oncotarget-09-28141-s002.xlsx-S9-Unnamed_206
Caption: only significant for the miRNA category, with a decrease after GPAT2 silencing (Figure 1; **Supplementary Table 1**)

Genes (15): MAPRE1, ASXL2, ERMP1, HSPG2, UCP3, SPATA12, GLB1L2, EOGT, SIN3A, TBR1, HDDC2, LRRC32, ASPH, USP15, SGCZ
Column: oncotarget-09-28141-s002.xlsx-S9-Unnamed_207
Caption: only significant for the miRNA category, with a decrease after GPAT2 silencing (Figure 1; **Supplementary Table 1**)

Genes (27): ZNF486, TMEM117, GSTK1, MEX3C, ABCA8, SEC24D, GLIPR1, DSC1, SLC13A1, RCAN1, SIGLEC6, PIGN, PTGIS, PRKACB, CASD1, CLEC3A, PARP11, BEND2, PHYHIPL, CAMKK2, PHF14, TBC1D5, EXOSC7, NOM1, SH3RF1, HMGA2, TIMMDC1
Column: oncotarget-09-28141-s002.xlsx-S9-Unnamed_208
Caption: only significant for the miRNA category, with a decrease after GPAT2 silencing (Figure 1; **Supplementary Table 1**)

Genes (10): LATS1, C12orf42, TSN, KIAA1958, HOXA5, TENM2, FOXN4, SPEN, PPP4R1, MYT1
Column: oncotarget-09-28141-s002.xlsx-S9-Unnamed_209
Caption: only significant for the miRNA category, with a decrease after GPAT2 silencing (Figure 1; **Supplementary Table 1**)

Genes (5): MAZ, TXNL4A, CTIF, CCRL2, PITX3
Column: oncotarget-09-28141-s002.xlsx-S9-Unnamed_210
Caption: only significant for the miRNA category, with a decrease after GPAT2 silencing (Figure 1; **Supplementary Table 1**)

Genes (18): TSHZ3, CNN2, TRAP1, NDRG2, H2AJ, NMI, GNG4, MTF1, SLC7A3, DIRAS3, ZNF677, PPP1R12A, USP9X, FUNDC2, GLRA2, SSH1, DENND5A, PPTC7
Column: oncotarget-09-28141-s002.xlsx-S9-Unnamed_211
Caption: only significant for the miRNA category, with a decrease after GPAT2 silencing (Figure 1; **Supplementary Table 1**)

Genes (24): UCK2, KRTAP5-11, LOC728392, ITSN1, SZRD1, PRKCG, CAMKK1, MAPT, AZIN1, LTBP3, TOMM7, FBXO38, B4GALT1, PODXL, CBX6, USP44, FADS1, ZNF626, EVI5L, SUPT16H, CYB5D2, LCOR, LRRC73, MEF2A
Column: oncotarget-09-28141-s002.xlsx-S9-Unnamed_212
Caption: only significant for the miRNA category, with a decrease after GPAT2 silencing (Figure 1; **Supplementary Table 1**)

Genes (27): ST6GAL2, CALM1, C3orf80, CASK, CCPG1, PLEKHG2, CRLF3, TMEM38B, TCTN3, STARD13, CNPY2, FARP1, MAP3K1, ATP2B2, NPAT, P4HB, LST1, GDNF, RINL, GCNT2, MNMIP1, NT5C3A, DNMT1, HEATR6, MAPK8, MORC3, PLD2
Column: oncotarget-09-28141-s002.xlsx-S9-Unnamed_213
Caption: only significant for the miRNA category, with a decrease after GPAT2 silencing (Figure 1; **Supplementary Table 1**)

Genes (27): MBNL1, HS3ST3B1, PPP3CA, ZNF845, BAZ2A, HS3ST2, ZZEF1, AP1AR, ETFDH, FGFR3, MTOR, NR6A1, AGO2, RAVER2, FZD5, EPDR1, TRIB2, SMARCA5, TTC39A, CTDSPL, PCSK9, PTGR3, NOX4, TAOK1, MTMR3, KBTBD8, FZD8
Column: oncotarget-09-28141-s002.xlsx-S9-Unnamed_214
Caption: only significant for the miRNA category, with a decrease after GPAT2 silencing (Figure 1; **Supplementary Table 1**)

Genes (13): TCF7L2, RANBP6, HS3ST2, SOCS4, ANKRD13C, CREM, MAU2, SLU7, CBX7, GIMAP1, AGFG2, ZNF664, UCK1
Column: oncotarget-09-28141-s002.xlsx-S9-Unnamed_215
Caption: only significant for the miRNA category, with a decrease after GPAT2 silencing (Figure 1; **Supplementary Table 1**)

Paper: PMC6021339 (part 4 of 4)
